Gene lists read by software from the paper's tables and supplementary files (Rummagene). Names were converted to human gene symbols, whatever the organism studied; row order is not kept.

Genes (12): P3H1, CRTAP, SP7, COL1A2, SERPINF1, PPIB, SERPINH1, BMP1, WNT1, FKBP10, IFITM5, COL1A1
Column: orr-8-041.nxml--Gene
Caption: dedicated to finding treatments for OI has primarily utilized mouse models of classical OI (**Table 1**)  Current animal models for human osteogenesis imperfecta (OI), with their genetic and phenotypic characteristics and clinical therapy applicationsCOL1A1COL1A2IFITM5SERPINF1CRTAPLEPRE1PPIBSERPINH1FKBP10SP7WNT1BMP1

Paper: PMC6209373
